Paper: PMC8948168
Gene lists read by software from the paper's tables and supplementary files (Rummagene). Names were converted to human gene symbols, whatever the organism studied; row order is not kept.

Column: mmc3.xlsx-P2RX7B_vs_Ago-Unnamed_1; mmc3.xlsx-P2RX7B_vs_Ago-Unnamed_12
Caption: Supplementary data 3
Genes (17): ARRDC4 ISM1 PIGN POC1B-GALNT4 GALNT4 IGFBP3 EIF3CL FAM156B ANKHD1-EIF4EBP3 SLC25A38 CCDC82 GOSR2 MXI1 GATA3 PANK4 FEZ1 SLC33A1

Column: mmc3.xlsx-P2RX7B_vs_Antag-Unnamed_1
Caption: Supplementary data 3
Genes (53): ARG2 DDIT4 CDCP1 ZNF165 BEGAIN PLIN2 IGFBP3 DEPP1 MYO5B IL1RAPL1 DUSP10 MXI1 ADM CXCR4 PRKD1 DYNC1H1 NELFE DEPTOR ARRDC4 RORA TMEM45A FN1 LOX FILIP1L DTNA S100A2 BCL6 AHDC1 PANK4 BMP4 WHR1 CAMK1D FGD5 TP53INP1 GPR158 S100A4 SCG5 BNIP3 KALRN DDX39B BIRC3 PDGFB PIGN AGR2 OTUD1 SSBP2 KANSL1 TSC1 ACOT4 SLC25A38 DBNDD2 FANK1 DENND2A

Column: mmc3.xlsx-P2RX7B_vs_Antag-Unnamed_12
Caption: Supplementary data 3
Genes (51): ZNF165 DDX39B NELFE FGD5 AGR2 DBNDD2 PIGN KANSL1 DDIT4 DEPP1 FN1 PANK4 ARRDC4 FILIP1L CXCR4 ADM DENND2A S100A4 SSBP2 S100A2 ARG2 DUSP10 LOX ACOT4 IGFBP3 SLC25A38 BNIP3 CDCP1 BEGAIN BCL6 KALRN TP53INP1 PDGFB WHR1 CAMK1D BIRC3 FANK1 MYO5B DEPTOR GPR158 DYNC1H1 PRKD1 RORA AHDC1 SCG5 OTUD1 TMEM45A DTNA PLIN2 MXI1 IL1RAPL1

Column: mmc3.xlsx-P2RX7B_Ago_vs_Ago_Antag-Unnamed_1; mmc3.xlsx-P2RX7B_Ago_vs_Ago_Antag-Unnamed_12
Caption: Supplementary data 3
Genes (18): HDAC6 DBNDD2 FOXF2 ACTB BPGM COQ2 CNOT6L ABHD18 H2AC6 FOXC2 SRGAP3 BRD2 CAPN5 MED13L AGR2 ARHGAP44 DYNC2H1 PDGFB

Column: mmc3.xlsx-MNNG-HOS_vs_Ago-Unnamed_1
Caption: Supplementary data 3
Genes (22): DDX3X CERT1 TVP23C-CDRT4 TBX1 VPS13A LARS2 CLN8 TRIM66 SLC19A2 BRD2 PANK4 DVL3 HARS2 EGFL8 RCBTB2 PCDH9 UBE2T BLM B3GALT6 IQSEC2 MRM1 SAMHD1

Column: mmc3.xlsx-MNNG-HOS_vs_Antag-Unnamed_1
Caption: Supplementary data 3
Genes (74): SYT12 SH3BP1 SLC25A38 FGD5 BBS10 MMP2 ZNF10 ZNF107 RESF1 FOXF2 DMXL2 LFNG HDAC5 CHEK2 FBXO15 HARS2 BGN TNC MXD4 FOXC2 MANBA MDK ATRAID ANKHD1-EIF4EBP3 ZGRF1 TIMP3 KRT81 CIRSR HDAC8 BMF HCFC1R1 DMRTA1 IGFBP5 MOB3A SLC19A2 TVP23C-CDRT4 RAD50 BLTP1 MED12L TRPV2 DBNDD1 IL2RB PARP10 SERPINH1 KRT80 F2RL3 TMEM143 SERPINF1 KLF13 CRABP2 NRCAM RSKR ATM ACOT2 CHST1 ALDOA CTNNBIP1 HTRA1 BLM ZNG1F CDCP1 RAD54B MRM1 PHIP KIDINS220 SCG2 KRT86 CEP295 MYRF NAA16 B3GALT6 OLFML2A IGFBP4 CSF1

Column: mmc3.xlsx-MNNG-HOS_Ago_vs_Ago_Antag-Unnamed_1
Caption: Supplementary data 3
Genes (179): MRPS6 BCL6 AFAP1L2 COL1A1 AIMP1 EFNB1 IGFBP5 TENM4 IKBKB C14orf132 MDK EPOR ARL4C IKBKE KRT80 FN1 NBPF10 TRAF3IP2 ZNF107 OSBPL6 ZEB2 B3GNT7 BMP8B SERPINF1 MAGED2 SHANK3 DBNDD1 DPYSL5 MPHOSPH10 CGNL1 TBX2 ANKRD36 KCTD7 GPRC5B ANGPTL2 ITGA10 IFITM1 ICOSLG STRIP2 ZCCHC24 TBC1D3L ZBTB7B TASOR2 SH3PXD2B RNASE4 CCDC150 BNIP3 CASK HCFC1R1 RAPGEF2 CEP290 DLG4 CENPE NOMO3 LSM14A NBPF26 ARRB1 RAB12 KIF20B PGM1 TNFRSF21 SRRD LARS2 RNF152 ENO2 ADAM8 CDK7 BGN RAMP1 RAB26 ECM1 JAGN1 TFPI2 KRT81 TIMP3 CEP78 ZNF395 RPH3AL GPR63 ESF1 TNNT1 CADPS ACSS1 TSPAN9 TNC TBXAS1 MMP2 TUBA1A THRA OPA1 STC1 RAB3IP SCUBE3 SLC2A3 IGFBP4 PDK2 SEMA6B CSF1 GLDN CYTH4 ATP9A KRT15 DOCK5 CHST15 NBPF8 TNFRSF19 CREB5 SCG2 TRPV2 NOC3L IL2RB RTKN TRIB2 BMF ADM INKA2 RGCC EGLN3 CRABP2 FADS2 NBPF14 CCDC88C CCDC112 TRIB1 UAP1L1 MT1F CDCP1 LGALS3BP GDF15 NCEH1 LONRF1 KAT6B PRDX2 EMP3 ISY1-RAB43 PTRHD1 APOBEC3G KIF27 CCNG2 PPFIA4 FAM187A COX4I1 OLFML2A GPRC5C CD99L2 SDCCAG8 KRT86 CYB561 MYBL1 CDIN1 EIF3CL ALDOA ATXN3 LFNG REV1 PLCXD1 SPTB F2RL3 S100A3 ZNG1E KCNMA1 BRD2 NDRG1 IGFBP3 SMIM11 SYT12 NKTR JUP CTNNBIP1 ANGPTL4 SOX4 ZNF239 ANKRD36C ALDOC ST3GAL1 UROD ITPR1 HMX2 AGK
